Paper: PMC12831426
Gene lists read by software from the paper's tables and supplementary files (Rummagene). Names were converted to human gene symbols, whatever the organism studied; row order is not kept.

Column: 12885_2025_15440_MOESM2_ESM.xlsx-Table_3-Supplementary_Table_3_Significantly_Mutated_Genes_in_Non-Hypermutated_Tumors_q_0_1
Genes (52): ACVR1B, ACVR2A, APC, ARID1A, ATM, AXIN2, B2M, BCL9, BCL9L, BCLAF1, BMPR1A, BMPR2, BRAF, CD58, CDKN1B, CDKN2A, CTCF, CTNNB1, ELF3, ERBB2, ERBB3, FBXW7, HLA-B, IDH1, KLF5, KRAS, MAP2K1, MAP2K4, MAP2K7, NRAS, PCBP1, PIK3CA, PIK3R1, PMS2, PTEN, RB1, RNF43, SCG5, SIN3A, SMAD2, SMAD3, SMAD4, SOX9, STK11, TCF7, TCF7L2, TGFBR1, TGIF1, TP53, USP9X, XPC, ZFP36L2

Column: 12885_2025_15440_MOESM2_ESM.xlsx-Table_4-Supplementary_Table_4_Significantly_Mutated_Genes_in_Hypermutated_Tumors_q_10x10-05
Genes (16): APC, B2M, BMPR2, BRAF, CASP8, FBXW7, HLA-B, KRAS, PIK3CA, PTEN, RNF43, SOX9, TGFBR2, TP53, ZFP36L2, ZNRF3

Column: 12885_2025_15440_MOESM2_ESM.xlsx-Table_5-Supplementary_Table_5_Variant_Calls_for_Significantly_Mutated_Genes_with_Ensembl_Variant_Effect_Predictor_VEP_Annotations
Genes (55): ACVR1B, ACVR2A, APC, ARID1A, ATM, AXIN2, B2M, BCL9, BCL9L, BCLAF1, BMPR1A, BMPR2, BRAF, CASP8, CD58, CDKN1B, CDKN2A, CTCF, CTNNB1, ELF3, ERBB2, ERBB3, FBXW7, HLA-B, IDH1, KLF5, KRAS, MAP2K1, MAP2K4, MAP2K7, NRAS, PCBP1, PIK3CA, PIK3R1, PMS2, PTEN, RB1, RNF43, SCG5, SIN3A, SMAD2, SMAD3, SMAD4, SOX9, STK11, TCF7, TCF7L2, TGFBR1, TGFBR2, TGIF1, TP53, USP9X, XPC, ZFP36L2, ZNRF3

Column: 12885_2025_15440_MOESM2_ESM.xlsx-Table_12-Supplementary_Table_12_Disease-Specific_Survival_by_Gene_and_Pathway_Mutation_Status
Genes (212): ABCA8, ACVR1B, ACVR2A, AKAP7, AKT1, ALK, AMER1, APC, APLP1, ARID1A, ARID1B, ARID2, ARID3A, ASXL1, ATG2A, ATM, ATXN1, AXIN1, AXIN2, B2M, BCL9, BCL9L, BCLAF1, BCOR, BIRC6, BMPR1A, BMPR2, BRAF, CACNG3, CALD1, CASP8, CCDC13, CCDC40, CDH1, CDK12, CDKN2A, CHD1, CHD4, CHEK2, CPEB2, CSMD1, CSNK2A1, CTCF, CTNNB1, CTNND1, CUX1, DAB2, DAPK1, DCAF4L1, DCC, DCHS1, DISP3, DNMT1, DOCK3, DPYD, DUSP16, DYNC1H1, ELF3, ELL2, ELMO1, ENAM, EP300, EP400, ERBB2, ERBB3, ERCC3, ERCC5, ESR1, FAM171B, FAN1, FAT1, FBLN2, FBXW7, FGFR1, FHOD3, GDF5, GNAS, GPC5, HCN1, HGF, IDH1, IDH2, ITGA2, IWS1, KDM6A, KIF1A, KLF3, KLF5, KLHL5, KMT2B, KMT2C, KMT2D, KRAS, LIMCH1, LMO7, LRRN3, MAMDC4, MAML2, MAP2K1, MAP2K4, MAP2K7, MAP3K21, MAST2, MBD6, MECOM, MLH1, MLH3, MRC1, MSH2, MSH6, MTOR, MTUS2, MUC4, MUTYH, MXRA5, MYH9, NCAPD3, NCF4, NFE2L3, NLGN4X, NOD2, NRAS, NRG1, NSD2, NSD3, OSBPL6, OTOP2, PAX3, PAX5, PBRM1, PCBP1, PCDH10, PCDHA3, PCDHGA7, PCDHGA9, PCDHGB1, PDYN, PIK3CA, PIK3R1, PLEKHA6, PLK1, POLD1, POLE, POLQ, PPP2R1A, PRKCI, PTEN, RB1, RBM10, RECQL5, RFX5, RGMB, RGS12, RNF43, RYR1, S1PR4, SALL4, SCN5A, SETD2, SIN3A, SIRT4, SLC12A5, SMAD2, SMAD3, SMAD4, SMARCA4, SMG1, SOS1, SOX9, SYNE1, SYT3, TAF1L, TAF3, TBX3, TCERG1, TCF7, TCF7L2, TCHH, TET1, TET2, TET3, TEX14, TFPI2, TGFBR1, TGFBR2, TGIF1, TLR9, TNRC6B, TP53, TP53BP1, TPR, TRPS1, TSHZ2, URI1, USP9X, UTP20, WNT16, XPO6, XYLT2, ZBTB20, ZBTB7A, ZDHHC8, ZFHX3, ZFP36L2, ZHX2, ZNF217, ZNF493, ZNF512B, ZNF521, ZNF681, ZNF99, ZNRF3
